Paper: PMC6470208 (part 2 of 8)
Gene lists read by software from the paper's tables and supplementary files (Rummagene). Names were converted to human gene symbols, whatever the organism studied; row order is not kept.

Column: 41598_2019_42485_MOESM3_ESM.xlsx-Table_S5_xlsx-Unnamed_4
Caption: (http://www.informatics.jax.org/downloads/reports/index.html). More detailed information on these homologous genes can be found in Supplementary Dataset **3**  Dataset 2
Genes (1157): TSPYL1 TCF7L1 CEND1 JPH2 RGS7BP MAPKBP1 UNC13A IGFBP5 CHORDC1 ATP5F1D CACNA2D3 ACADSB NDUFB9 FAM216A CACNB3 RAMAC TRRAP CAMKK1 NPM1 ROMO1 VGLL2 RPS21 CEP20 ATP5PB NDUFV3 MDH2 RAB5A CASP14 TMX2 TPPP PABPC4 CHCHD1 TSC22D3 TRIM46 GCSH SFXN3 TMOD1 PFKFB3 CCK ATP6V1F NEUROD6 EI24 CELF3 NDUFV1 POP5 SHISA4 CLK1 WSB1 CCNDBP1 ZNF106 CLASRP EIF3F DCTN1 RIMBP2 ANXA5 DDB1 NAA50 DDN NUDT4 SST MAPKAPK2 TCEAL9 AP3S1 FBXL5 TTR GLYR1 RTN1 RPL8 PSKH1 MRPL32 KCNA7 ITM2C LAMTOR5 EID1 NUAK1 UBL3 CDIPT NDUFA7 KLHDC3 MBIP DRG1 MID1IP1 FLOT1 RNF5 GIT1 HSPA1B NDUFS6 TUBB3 SLC16A11 SCN4B CACNA1S TMCC2 H1-2 CHCHD4 HSPB6 SF3B4 SNRNP27 ATP2A1 S100A6 APBB1 TXN HEXA CSRP3 SELENOP HCN3 EFHD2 SLC25A5 MYL2 GUCY1B1 TNNI2 TFRC RPL9 CTNNA2 BABAM1 PSD UNC80 CAMK2N2 SRM SUCLG1 PAM GPRASP2 TMEM278 COX7A2 SV2A TMEM130 PRR27 CHST1 SYN1 ASAH1 CLPTM1L SRSF6 RPL12 ZCCHC12 EGR3 CBFB NDUFB6 CELSR3 SRSF7 NEDD8 TXNIP CNBP SH3BGRL3 SMOX ABI2 SKP1 SMDT1 CLU RTN2 DNER STAC3 PRMT8 CNTD1 PHKG1 SAR1B SLC2A1 NRAP PFDN6 PDAP1 TPRA1 SMPD1 FHIP2B SPARC MAPK8IP1 EGR1 RPL19 TRAPPC2 SELENOM NPC2 MYOT TRAPPC3 NCALD CCNL2 ATP5PF CHTF8 NUP88 SNRPE EXOSC7 EEF1A1 ATOH8 CALB2 PSMA2 PINK1 BHLHE22 S100A1 SLC6A15 PEBP1 LGALS1 CAMK1 EMC4 SPP1 PSMD14 RETREG1 FRS3 PITPNM1 DNAJC15 KLHL41 SPOP NDUFS2 ATP5MC3 TTYH3 CHCHD10 CAMTA2 PSENEN DES GPX4 IFI27 NTAN1 NSMF CYP46A1 HIVEP2 TPI1 ALDOC TWF2 SNX2 CAMK2G LAMP5 PGK1 FSD2 SNN EML2 TTC9B STT3B CYGB FABP5 PPA1 NDUFA13 RPS7 COMMD4 STXBP1 DNAJB9 MYO18A SLC39A10 PKP1 PGRMC1 RPL13A GARIN1B WFIKKN1 KGD4 BTBD10 SLC30A4 TXLNB MCTS1 CNIH2 PRDX3 VTI1B IGFBP6 CANX BASP1 SPRYD7 PLPPR2 RPL6 LY6H MAT2B NCDN MPC1 RPS10 TRIM32 MYH2 ZFAND5 VBP1 HNRNPA2B1 FASTK OAZ1 DRAP1 RPS9 ENO3 DNAJA1 PIM2 RPL22L1 PDCD6 SPTBN2 MYBPC2 ZIC1 NDUFA1 PSMA4 ATP5ME CFAP20 TOMM6 EIF2B1 RPS5 SCARB2 SMTNL2 PET100 PIGQ TMEM38A PYGB SMAP2 MGST1 ALDH2 RPSA ATP6AP2 ZCCHC18 ISCU CKM CIAO2B PRICKLE2 TMA7 ZRANB2 TUBB2B COX4I1 HPRT1 RPL23 CAMKV SPARCL1 RPS29 HSBP1 MOBP CAMK1G TFG JAGN1 TRAPPC6B NRGN SOCS5 PHKA1 BOD1 CALY OBSCN TSPYL4 AIP CD81 GTF2B SLC30A3 SSR4 CYCS VAPA ISCA2 CPNE1 UBALD2 TCP1 HPCA MYLK2 HDAC11 TCEAL3 OCIAD2 PRXL2B PHYHIP TMEM50B PPP1CA TBCB PKM FBXO2 MYH7 ITPKA P4HB RPL27 AP2M1 UQCRB NLE1 FOS GFPT2 RPL36A NREP RPS15 TBC1D32 SLC50A1 NECAB2 IL2 COX6B1 ELOVL5 HNRNPU PPP3CA GAP43 ARPC4 CDC42 OTUD1 TMEM234 NKIRAS1 LYNX1 SSNA1 UBA52 NR1I4 STXBP2 MYL11 CEP170B DYNLRB1 RNF11 BCL6 TMEM259 GPCPD1 OTUB1 DYNC1LI2 ANKRD34A PRPS1 WASF1 LY86 PLP1 HACD1 NDRG4 RASL11B HOMER1 AAMP GRINA ACAT2 NDUFC1 TMEM126A DEXI FKBP8 CCM2 B2M TIMM8B CLSTN3 SLC25A22 SYNM SLC12A8 LSM10 VIM COX6A2 GPN3 SH3GLB2 TUBB4A LUC7L3 IVNS1ABP ATP5F1C PFN2 PLPP7 RPLP1 NAA60 RPL4 GNG7 TMEM132A CAPZB TMEM165 NRN1 GLRB PFKM CHD7 KIFAP3 RNF34 FTH1 VAMP2 TRIM63 SELENOK SRSF5 RPLP2 JPH1 TMEM160 SRL ACTN3 NDUFB10 MMD2 SLC4A10 PARP2 UBE2B ATP6V0C PLPP3 H2BC13 PHKB THBS4 MT3 CDH22 PSMB2 PLA2G7 SCG2 DLGAP3 DDIT4L ERMN UBE2D1 IFITM3 APOD PHLDA1 CACYBP COX7A1 PLPPR4 EPC2 RNF7 MGST3 RCAN1 TFF1 AKIRIN1 ASPA CST3 MSRB3 CTNNB1 CTXN3 OXT ACTG1 PRKAG1 PFN1 APP JUNB DBI ERH MYL1 CRIP1 PIK3CD EIF4A2 NUDT11 TMEM230 RYR1 RPL11 EEF1G RPL28 ARPC3 HK1 TMBIM6 ARC GAPDH SPTAN1 CFAP36 GABARAPL1 RPS20 CTXN1 ATL1 IRS1 SNX3 ANKRD2 PGM2 SOD1 DGKZ RPL10A VPS28 MAST3 PGAM1 PSAP ALDH1A1 TRIM54 TMEM176B AKR1A1 PDK4 DCTN2 TRAPPC1 ABHD14B SV2B KCNB1 ACYP2 RASL10B SEZ6L2 SYVN1 ABRA ACTN4 GSN NPAS4 VMP1 AP4S1 CILP DYNLL2 TNNI1 DAZAP2 RPS23 CPNE9 OXCT1 MAPK10 ATP1A1 COX5B USP46 PMCH GSTP1 CBX3 FLCN FAU PHLPP1 TSPAN7 HIPK3 MBP TNNC2 CHD5 ST6GALNAC6 FAM107A KCNJ10 RPL18A TBC1D10A SNRNP70 RPL32 GPS1 TYROBP RTN3 ENPP5 CDK9 TPRG1L MEF2C HCFC1R1 HNRNPH1 DHX15 GOT1 UBC UBE2E1 TMEM178A SAE1 TNNT1 VEGFB CDKN2D CYB561 RPS8 G0S2 SMPX NDUFB3 SERPINE2 MYLK4 DAD1 SGTB NTSR2 LMO4 JDP2 DCTN3 RGS4 CTBP1 NAP1L2 FABP7 C1QB CKB NPDC1 CASQ1 UQCRFS1 NTM VIP NDFIP2 CTSS SLC25A11 GPT2 GSTM1 TOMM34 CAMK2A RPS28 NDUFB4 CSDE1 FAM131A POLR2G ZBTB18 TAGLN3 WFS1 TMEM14C SCG5 SHISA2 WBP2 NDUFA2 TMEM14A MAP1LC3A ART1 BEX4 SMIM13 MTFP1 PSMB7 UBL7 ATP1A3 ATP5MK DYNC1I1 LRP11 PODXL2 PPFIA3 SCN1B GNG5 UCP3 RAB6A LAPTM4B CRYAB NR4A1 ABHD4 HSP90AB1 CLSTN1 DNAJB5 PDHA1 FKBP3 HSPD1 HNRNPUL1 ADSS1 GAD1 ZNF445 MAT2A MYL12A PLEKHA6 UNC5D IDH3B HSPA5 MLF1 RIMS1 ACO2 INSIG1 PKP4 ISCA1 CADM1 APLP1 VLDLR NRBP1 KCTD17 PPP5C RASGEF1A DNM1 NDUFS5 NAT14 RPL3L PDCD5 GMPR PRNP PLD3 SF3B1 HAP1 SLC25A3 RAB15 GNB1 MAP7D1 MRFAP1 STAT5B CYC1 ARL6IP1 ACTB LY6S PSMB3 UQCC2 HEXB HTR2C CHRAC1 CEBPB PEX7 DHRS7C EID2 EIF1B RTN4 GNG3 RPS4X FNTA RAC3 NAE1 GSTO1 ACTA1 ADSS2 PPIA PKIG NUDC RAB24 TMSB10 PTGES3 UQCRH GRIA2 ADGRB1 SLC37A4 RHEB SDHB KRT10 CCNL1 PLEKHB1 SCAND1 DDX1 PLTP FAM217B PENK VGF GPD1 OLIG1 KIF3C ABHD8 TOMM5 TMEM191C RPS27L LMO3 TUSC3 ASB15 CBX6 STMN2 BEX1 ATP5PD RGS11 CX3CL1 ENC1 NDUFS8 YBX3 FAM81A HPCAL4 BEX3 COX6A1 CHGA FEZ1 ENSA TLE5 RNF44 TBCE FAXC RRAGA KIF5A FASN ATP2B3 KCNAB1 SNX17 NRSN1 SMURF1 KLF9 NDFIP1 RPS2 AKAP11 LAMP1 SLC1A3 DTX3 GDE1 UTP4 WDR7 RPL3 RAB3A FXYD7 STRN3 LYPLA2 C1QC PVALB PTPRN KLHL26 LZTS3 PACSIN2 H2AZ1 TSPOAP1 RPS19 LINGO1 ELMOD1 ATL2 DDX17 CNN3 PRKAA2 MTX1 MCF2L SNRPC STX1A GRN PTGDS RAB10 OPCML PCP4 PCNA ATP1B3 RPRML CYB5A MMD RSRP1 IER3IP1 PABPN1 RPL14 STIP1 RPH3A UBP1 APPL2 ASB2 PPP2R2B YWHAH NFE2L1 GDI2 DYNC1I2 MIEN1 HINT1 PIN1 NCKAP1 COXFA4 RPL27A SNRPD2 EMC10 MAGED1 CNDP2 ANAPC5 GLUL RPL35 YWHAB GPM6A UNC50 TMEM50A RASGRF1 CSNK1G2 KIFC2 CHCHD2 SCD5 MEGF8 STRN4 H1-10 OSBPL1A SDHC UCHL1 THY1 SMARCAL1 CDC50A FAM219A RAB6B CHGB RPS11 RPS26 CPNE6 EMC2 LMTK1 DCN QDPR NNAT IL33 CHD3 CPLX1 RPL7A NDUFV2 PDLIM7 LGALSL RPL39 KCNMB4 FABP4 ARL3 CCN2 TCAP ZC3H15 NPY R3HDM2 AQP1 OLFM1 CITED2 COX8A LDB3 CPNE2 AMPD1 RNF187 CCT6A AP1AR IDH3G PARK7 ACOT7 YAF2 SCAMP5 S100A16 TMSB4X PDK2 ATP1A2 NDRG3 RANBP9 ACTN2 DENND5A RPL23A TOB1 STMN1 CD9 PHF1 RPL10 NPTX1 CD24 NPTN GPC1 TMEM9B GRIPAP1 PPP2R1A NFIX MRPS33 TPT1 MINK1 CAP2 RPS27A CCDC142 RPL26 PPP1CB SNRPN VDAC2 PRKAB2 MACROH2A2 RETREG2 ETFB RHOB TMEM256 SYNPR GFAP ARRB1 ASB5 MFGE8 PLEC GFRA4 DUSP14 PLXNB2 BSG CNP CACNG1 MAG PPP1R13L GABRA1 BLCAP NIPSNAP2 EPN1 ARGLU1 HIGD2A SPOCK1 PSMB5 POLR2M RILPL1 NUDT3 EIF4G1 STMN3 SQSTM1 SEMA3F TIMM10 SNCA KLHL7 DST MYOM1 RHBDL1 GPD2 PPP3R1 CAPZA2 FITM1 EIF5A NAP1L5 ITM2A PDE4DIP BRSK1 PITPNA BEX2 RPL35A EEF1A2 PCDHB9 ARFGAP1 SEBOX AVP DSTN TUSC2 FNBP1L FBF1 ANKRD23 C4B CAMK2N1 SLC25A4 CISH TUBA1A KCNAB2 MAF SEC61A2 AMD1 HJV S100B CSRP1 RPS17 TUBA1B LRRC3B ACTR3B ADGRB2 ACADM MANF SGK1 ERO1A PDP1 COL6A1 MRPL23 ADCY1 ATP1B2 CPT1B PTBP1 MYADM RPL38 TSPAN5 EMC3 GPR37L1 NDUFB11 RPL36 LMCD1 PDE1B ASPHD1 OSBP2 IRS4 GPRASP1 MB RCAN2 YPEL3 CTSD TRANK1 ALDOA MYL3 CAMK2B ZNF414 CADM4 PAIP2 MLF2 RPL37A SLC22A16 FBXO32 ARPC5L NMRK2 GPAM CALM1 EPCAM ATP5F1A PIGP CHAC1 ZMIZ2 PSMD8 YWHAZ TUBA4A PPM1E C1QA CABP1 EIF1 ATP5F1E PDE2A SCN4A ATP1B1 DALRD3 NRBP2 CADPS GHITM CCNG1 PPME1 TSPAN3 AGL TRIM3 SUMO2 ECH1 TKT CALM2 NCOA7 DUSP26 RPRM SFT2D1 GNG11 ENO2 TECR SMCO1 GET3 APOE NDUFA8 SCD MYL6 MYH4 IQSEC3 EPHX4 PIP4P2 CPLX2 AURKAIP1 SPCS1 BCAS1 LAMTOR3 PSAT1 POLDIP3 FBXL16 HTRA1 SLC17A7 TMEM147 SLC25A23 NDUFA5 RPLP0 CTSZ PKIA ARHGAP44 ATP5F1B RUNDC3B SLC2A4 NDUFB7 TSLIG3B RPS25 RPL13 RCBTB1 RPN1 GRK2 RPL34 PGM2L1 SELENOW ARF1 XBP1 PDLIM3 SLC22A17 H3-3B TOGARAM2 ADIPOQ MED10 APOO HSPB1 MYOZ2 ASPNAT PRDX5 AIMP2 ITM2B DOK7 GRM3 RASD2 SUCLA2 ATP6V1A RABAC1

Column: 41598_2019_42485_MOESM3_ESM.xlsx-Table_S5_xlsx-Unnamed_6
Caption: (http://www.informatics.jax.org/downloads/reports/index.html). More detailed information on these homologous genes can be found in Supplementary Dataset **3**  Dataset 2
Genes (1532): SCN4B NDUFB5 SLC6A6 MEF2C UQCRC2 COX7A2L NDUFA9 AEBP1 VPS29 PPARGC1A CTDSP1 CAPZA2 CAV1 SOX18 RABGGTB ACSS1 EEF2 HINT1 MYLK3 RPL18A MYL6 CPE EMG1 VAPA SCP2 ASB8 TAGLN2 TPI1 DPT TMCO1 LAPTM5 C4B PDHA1 SLC35F5 ZFYVE21 SLC25A34 NUCLEOLIN NDUFS8 ALDH1A1 EMC10 PNPLA2 ALB TCP1 NDUFB8 RPS11 NUDT8 MYL12B INPPL1 ARL2BP CD99 BCKDK HNRNPA2B1 TIMM10 FABP5 GTF2A2 IRF7 NDUFA1 TMEM14C GNB2 TPD52L1 GATA6 LGALS4 BCL6 NDUFS2 NISCH EPHX2 HSD17B8 CHCHD2 RPL6 HSD17B10 CIAO2A CNBP HSPA1A RNF10 DTNBP1 AK3 IRX3 SMPD1 HNRNPH2 SNRK CDH5 ECSIT CLU STRIP2 NINJ1 ART1 DES PSMC4 SLC25A13 C2 ACTA1 ACADS ERO1A GDI2 DNAJB2 COQ9 SORBS2 RPL23 SSPN H2AC15 TMEM205 ACSL1 FKBP3 QKI DAZAP2 APLNR ATP6V1G1 MRPS22 CD63 SERPING1 MDH1 H3-3B YWHAH LRRC10 RPS21 MKNK2 APP CPXM2 EIF4EBP1 TOMM20 NUDT4 RANGRF NDUFA11 COX4I1 RPS12 RPL29 CD164 AP1AR MRPL28 LDB3 CCT7 TRIM54 HDC CTSB EID1 COX7C TRAK1 RAMP2 NDUFC1 NDFIP1 PDK4 ANXA2 PSMC5 ABCC9 AGL PRDX6 CCDC141 DCAF11 SCHIP1 CHCHD3 EPAS1 MRPL18 ANGPTL4 NREP PARP14 LTBP4 EPN1 MDH2 REEP5 SLIRP IMMP1L CCN2 GJA1 EPHX1 NDUFAF4 RABAC1 ALOX15 MGP PGAM2 PPA1 HSPE1 ELOB EGLN1 FHOD3 G0S2 DGAT2 HP1BP3 NUDT3 MYOZ2 HJV NDUFB4 ARL3 GCSH NFKBIA PRDX4 NDUFS7 TGFB1I1 MTFR1L CIAO2B MYADM WBP2 GRN BGN ACLY LAMP2 ZWINT PTTG1 TXNIP OAZ2 MIF NKX2-5 MRPL51 MGST1 LGMN DEK SDHD MYL4 PINK1 SAR1B OLFML2B PLIN3 BCL11B CIDEA VLDLR CFL1 PAM16 RPS15 PFKM UQCR11 UBC TMOD1 UQCR10 MCL1 RHEB HSPA1B TMSB4X EIF4A2 ARFGAP2 HSPD1 GPX1 BCKDHA STARD7 TSEN34 RPL22 BTBD1 POMP THY1 RAB1B NEBL ANAPC11 TPM4 POLR2I MFN1 HTRA1 ETFA ACTG1 TUBB GPX4 DYNLL2 H2AC12 MMUT PGAM1 YWHAG RASSF3 MRPL52 RPL21 FASN HSD11B1 TNFRSF12A CTSD VIM ATP5ME HADH SCD TSPAN13 ACADM PAH ACTB ATP5MG C1QC PPP1R14C VCP TACC2 FBXO6 KRTCAP2 FDX1 CD36 ATP5PB TBC1D10C S100A6 RPL12 SHISA5 SCX CYP26B1 GPC1 RPS9 CDH2 BHLHE40 PIGP SLC4A3 SOD2 UGP2 WHRN MYZAP AAMP ATP5MF SELENOP TFB2M HSP90B1 EGLN3 PLIN2 MTFP1 NDUFB2 RPL37 CHORDC1 VDAC2 RPL39 BRI3 EDNRA SEC61G MAP1LC3A PRDX1 FKBP5 FUNDC1 MACROD1 S100A11 FNDC5 CS CD9 PFKL COL4A1 GRB14 CHRAC1 DDX3Y KLHDC2 PENK YWHAZ MYBPC3 AQP7 AK1 PSMB1 NR1D1 RYR2 SPTA1 DHX15 AKR1A1 BPGM DNAJA1 SERPINF1 RPS3A GRINA DYNLL1 PDLIM5 RNF128 MRPL21 PLAC8 MRPS28 IDH1 DECR1 ADH7 PHPT1 RPS19 TOMM7 SUCLG1 RPL36AL LIMCH1 ADAM19 EIF5A ADPRHL1 CASQ2 BDH1 EIF3F MRC1 SSR3 MRPL16 PKIA ATP6V1F HEXA PNRC1 HSPA9 DHRS7C WFDC1 PARL COX6B1 NDUFA7 TTN RPS5 JOSD2 PTP4A2 NDUFB6 XDH MGST3 ALDH6A1 RPL28 BAG3 MYPN PER2 TSC22D1 ANGPTL2 PABPC1 RPL10 PARK7 SUCLG2 VDAC1 PSMB6 COA3 PTPRC HNRNPH1 VCAM1 SLC8A1 TNNI3 HINT2 LRRC2 LYPLA2 UBE2N RPL7A TCP11L2 RBP7 LY6E IVD MYOM2 RPL14 SMIM20 MID1IP1 GLUL UQCRFS1 ACAT1 HK2 CHMP4B UBAP2 STMN1 TMED10 LUM EIF4G2 ATP5PO SDHC EIF3I ANXA6 TANGO2 DAP3 PPIB DYNC1LI1 PSMB9 NOMO1 OAZ1 ACOT7 COPA IK COQ7 PARM1 GNAI3 RPL19 OAT RHOQ APBB1 PAIP2 SNRPE ATP6V0D1 APEH REXO2 FHL1 PRKAA2 VWF CTNNA1 FAHD1 PSMB7 MSANTD4 LGALS3BP RRAGC PPTC7 PYGB BTG2 TMEM65 PPM1K NDRG1 DSTN RPS13 MRFAP1 PSMA7 PSMA4 CREG1 INMT FKBP9 NUDC SLMAP ANAPC13 PRSS23 ANO10 TMBIM4 CSDE1 PSMC3 ITGB1 LAMTOR4 MRPS23 CAV2 PSMB10 MB ADGRF5 GAA AURKAIP1 RPS27A TIMM8B ADCY6 CEBPD MT-CYB ALAS1 PKP4 BAG1 COX14 COA5 ANXA5 PPIA FITM2 SUN2 TUBA8 HCCS SMYD1 MRPL39 YWHAB MT-CO1 CCL25 HSPA8 ACO2 PIM3 HIBADH HNRNPK PCOLCE DDT DLST ITGB1BP2 YJEFN3 TPRG1L SRP14 COL15A1 SCN5A KCNK3 TNNT2 TRDN SRSF5 TMEM160 DCN AQP1 NAXE LIMS2 MPC2 PHB2 MRPL34 NIPSNAP2 MMADHC POLR2L PDLIM1 ISCU MEF2D ISCA2 RNF167 PTGES2 FHL2 EHBP1 ARHGAP45 SBK1 CRISPLD2 NPY CISH GNS ALDH4A1 APLP2 PCBP1 XPR1 PPP1CB SLC27A1 S100A9 GADD45A OBSCN PPP2R3A IVNS1ABP TIMM21 PSMD2 CAVIN2 RMND5A CORIN B2M EIF3E FASTK RARRES2 MRPL14 CD3D PIN1 ALPK2 RBM38 SLC6A8 MRPL23 PRKAR1A RPL8 PKIG MOV10L1 HHATL LAPTM4A RPL13 SPRR1B CKM ATP1A2 PLPP3 SNX3 SPARC SKP1 PPP1R3B UQCRH OGDH COQ8A RANBP1 UBE2E3 NDRG2 RETREG1 NDUFA8 OGN STAT3 SPTB HSPG2 PSMA5 BZW2 HSPA5 OSMR FLOT1 NDUFB3 CSRP2 JPH2 PSMC2 RAB11FIP5 FARS2 MTCH2 TMEM86A ABHD11 LPIN1 NPC2 KIFC3 TMEM258 NEXN YPEL3 FH RBBP7 RPL17 TNFAIP8 CALR ALDOA DNAJB4 CHKB NPTN PLA2G12A JUP GSTA3 MLF1 HMGB3 MRPL4 KLHL41 HADHA LMOD3 MYL2 MRPL37 CCNG1 SLFN12 RCAN2 R3HDM2 SPEG TMEM50B CRYM CPT1A C1QBP FBN1 PSME1 PCK1 POLE4 CDS1 PSTK MOCS2 UNC45B MRPL12 SH3BGRL F13A1 CTBP1 RPS27L TESC PDCD5 SH3BGR CLTC RPL5 PLTP KLF9 FSTL1 TMEM82 PSMC6 RPL35 COX6A2 GSTO1 SLC25A11 BLOC1S1 TECR ART3 RPLP0 MYH6 FECH KPNA2 APOBEC2 COX5B EIF1B TKT SERF2 MAP2K3 RPL24 OPTN ACOT13 CDC34 MT-ND2 SQSTM1 IFITM3 SYPL1 MRPL45 CYP4B1 PCMTD2 ENO3 CAP2 SORD PRELP ENTPD5 EFNB3 CAPZB VASP ATP5F1C MAOB MAPK14 POP5 PTGDS PRPS1 TMED9 TALDO1 ISCA1 SMIM11 TUBA1A RBM3 ADIPOQ PDHB FAH HBA1 EEF1A1 SELENBP1 PIGQ ATP5F1D SGTA UBE2R2 HSPB8 RPS15A ACOX1 LAMTOR3 CYCS OXR1 ALDH2 MRPL42 LIPE SRSF6 RAB6A VEGFA LCLAT1 RPL7 IFT81 IDH3A H2AZ2 CPT1B NPM1 RPL13A LMOD2 YIPF7 MRPS24 TIMM23 NCKAP1 WDR83OS MCF2L PSMB5 IGFBP7 CLIP1 MLYCD RPL41 DNTT ZNHIT1 TMEM259 RPS16 MEF2A RPL23A RPL15 PACSIN2 NDUFC2 NME2 SCPEP1 RPL35A H4C8 AHNAK NEDD8 CCDC80 DCTN2 PSMD8 PRXL2B PDE4DIP RPS20 CDK16 PSMA3 IDH3G LY6S FABP3 FBP2 COX6A1 MCRIP2 H4C3 PTTG1IP LAMP1 NDUFB11 PLIN5 MYOM1 HSPB3 COX7A1 OMA1 ALOX5AP COX6C HSDL2 PSMD6 ROMO1 ATP2A2 CYB5A PKM LUC7L3 GFM1 TEF TSLIG3A ACYP2 RPL26 DCAKD MIEN1 NSFL1C ARL6IP5 RPL22L1 MYBPHL BEX1 FERMT2 SAR1A NDRG4 FOXO4 PPARGC1B LBH SDHB MYL1 DDX3X CDV3 CD81 RGCC ATP6V0B TENT5C HSPH1 TLE5 PISD OTUD1 IMMT RSAD2 GSTA4 MLF2 P4HB FBLIM1 SORBS1 SPARCL1 DBI COXFA4 DARS1 SLC25A20 HSPB2 COL4A2 GNAI2 FRMD5 LAMB2 GBP3 SELENOW H3-3A AKIP1 ME1 RAC1 VDAC3 ARHGDIA MAP1LC3B TINAGL1 SVIL CP PAM ACTC1 RFLNB AKAP12 MFN2 GLRX5 LMO7 NDUFV3 UQCRC1 NKIRAS1 PRKACA HERPUD1 ASB11 INPP5A DSCAML1 PGPEP1 TMEM123 ARF1 CYP2E1 DEGS1 HIPK3 RPS28 SIRT2 PICALM ARL6IP1 NDUFB10 ACTG2 TMA7 IDH2 SNRPD2 CHPT1 SNRPD3 ANKRD1 NACA ATP5F1A MYOT CRYAB MYOCD WFS1 MRPS21 PSMA2 TMEM109 POPDC2 ECI2 AMD1 NICN1 PRDX3 PPP1R3C RPS17 TMED2 KCNG2 TAX1BP1 ASB2 FXYD1 TAX1BP3 MTX2 PSMA6 KRTAP5-1 NPPA PCYT2 GBP2 HNRNPU CHCHD1 EFEMP1 ATP5PF CD52 TIMP2 HIGD2A GOLGA4 HNRNPAB AIFM1 CHI3L1 GABARAPL1 PSMB4 MCEE NDUFS3 COMT NNT CDKN1C TECRL SAMM50 RPL18 ACOT2 CETN3 ID1 PLPP7 GPAM LRTM1 DNAJB9 H1-2 SOD1 TMEM38A HSP90AB1 BCAT2 YBX3 PABPC4 ATP5F1B MYL12A LMAN2L UBL3 SLC25A5 GPSM1 SATB1 LPL TIMM17A HSD17B7 SLC30A9 XIRP1 CCT4 HMGN2 TCEAL9 SPOP DSP NDUFA13 SYNPO2L CALM2 CAT CKB FAM174B CYC1 MSN TMEM70 NDUFA5 SERBP1 ZFAND6 PTPRR SOCS2 HSPB1 MAPKAPK2 DDX1 EIF4A1 MYL3 SERPINH1 IER3 EHD4 RPL38 CD151 RPS6 PPP2CA POSTN TMBIM6 RGS5 TRIM63 GNG5 TWF2 EIF4G1 RPS26 LDHA RSRP1 CLIC4 GHR STAT4 PCNA PPP2R1A PTMA LAMTOR1 TUBA4A RPL27A RPS2 ZBTB16 BCAM ACSF2 ADSS1 NUTF2 SFR1 TGFBR2 PAICS PDK2 IFI27 PPA2 ECI1 DBP NPPB PPIF RPL36A NRTN PRDX5 TXN BRK1 AGPAT2 FKBP4 AGPAT3 DENND5A RBX1 ETFB TMX2 EMP1 PALLD PPM1A CTDSP2 LRRC58 FXYD6 MGLL IGF2 POLR2M GSTK1 GBP7 SERINC3 HACD1 F2R FITM1 SRSF2 APOD SERINC1 COPS6 S100A1 CST3 PLEKHB2 MRPL33 RASL10B DUSP1 MYH7 DRAP1 ATP5MC2 ECH1 SACM1L LRRC39 CUL3 ANK1 RAPH1 TSPO CALM1 PSMB3 EEF1B2 NDUFS6 SLC12A7 FABP4 CDC42 CHCHD7 S100A4 MFGE8 DYNLRB1 HBB ACTN2 RPL30 ESAM ACAA2 PRKACB WDR1 COX17 COX8A GRB10 FKBP1A ATP5F1E NDUFA10 TUBA1C UBE2D3 EIF1 EI24 ECM1 PTGR3 NAP1L4 NDUFAB1 C1QB RETSAT MSRB1 GPIHBP1 SGK1 SH3KBP1 PDK1 PRPF19 RACK1 COL3A1 PPP1R2 CEP20 IFITM1 FLNB HYPK DNAAF10 UCP1 DAP RPS27 LGALS3 GSN SMPX LITAF USE1 PRNP LOXL1 SLC25A39 NDUFV1 MT-CO2 APBA3 ATP5MC3 SNRPN ANKRD23 SRGN AHSA1 COQ10A SLN FBXO32 GOT1 TUBA1B ANAPC5 ATP5IF1 CCND2 EIF4E CD24 SLC40A1 GSTA1 GINM1 FLNC TXN2 WBP1L RPLP2 CYGB RAN ATP1B3 TOMM6 UROD UBE2B RPL11 FAM162A CISD1 SULT1A1 MXD4 GPX3 SCN7A VSIG4 PFN1 COG6 NDUFB9 ITM2B TUBB3 UBE2E1 FADS1 NFIL3 HP PLS3 PLN CD34 C1S UACA SMDT1 CD59 AKR1B1 CKMT2 MYL7 ERH UBB RPS29 CRIP1 CRAT EEF1G EIF3K FAM78A HSP90AA1 DLD ABRA CMC2 CIRBP YBX1 SPTAN1 RAB12 PSAP MPC1 GSTM2 TPT1 MRPS16 MIGA2 TMOD4 ETS1 RPL32 NDUFA3 PGK1 RHOBTB1 EEF1A2 CXCL13 QDPR UQCRQ TNS2 COX7A2 RPL36 MRPL9 MFAP4 ID3 ACADVL MAT2B ZFAND5 EDF1 ESRRB NFYC PSMD4 CAPNS1 CCND1 SLC25A4 IPO13 RPSA RPS18 RPS23 PERP MAT2A SLC38A2 DAB2 FBXL22 TTLL1 KIF1C FAU RPS7 FYCO1 LDHB TCF7 BOLA3 GYG1 TFRC GHITM RAB11B CD8B RPL3 EIF3C MYLK4 RPL34 CCL5 C4A PTP4A3 PLK3 LRG1 MANF RPS10 ECHS1 STARD10 COX7B NDUFAF1 MRPS34 POLR2K KLF2 GAPDH PTMS TOMM5 GRSF1 ATP5MC1 MT-ND3 SLC16A1 BANF1 UBL5 BCKDHB FTH1 ENO1 CMYA5 RPL37A TMED4 PMPCB CHCHD10 MICOS10 PTGES3 SPCS1 PLIN4 ETFDH C12orf57 LRPPRC BSG NRP1 GAS6 FNTA MGRN1 RPS14 JUND CCT6A VEGFB NEK9 HMGN1 MRPS18A LAPTM4B MYH14 UQCC5 MAOA IFITM2 GSTM1 DENND2B MRPL54 APOO TCAP RAB18 RPS8 HOPX ALAS2 PTGR1 CRIP2 CLPX RHOB HSD17B11 GSTP1 PLA2G1B SKAP2 APOE DDIT4 ACTA2 NDUFA2 ENTPD4 C3 NOP10 SLC25A3 TAPT1 ARRDC4 TPM1 NFE2L1 GBP6 PTP4A1 CASQ1 TMSB10 NRAP HDLBP NDUFS5 COX5A PCGF5 TMBIM1 MTCH1 UQCRB NDUFV2 SWI5 MFF CSRP3 MAN2B1 PDGFRA YWHAE ATP6V1E1 ACAD11 ACER2 CCL8 LYNX1 RILPL1 PERM1 RPL10A AP3S1 TSPAN4 BNIP3L LMTK2 UQCC2 RPL3L ATP6V1D TMEM242 HIGD1A SGCG PPM1B RPS25 HCFC1R1 MLIP CYBA MRPL30 SRP68 SLC20A2 RAP1GAP TIMP3 SDHA UCP3 HSPB6 GABARAP PLP2 MYPOP RAMP1 ATP1B1 NDUFB7 SARAF EGR1 MORF4L1 TUFM GDPD3 SGCA RPL9 TUBB4B TMEM126A TRIM72 BNIP3 NDUFA12 HADHB PDPN LGALS1 ATP5MK RPLP1 RPS4X RPL31 CENPA ZFP36L1 SRL NDUFS1 ACOT1 TMEM147 NHERF2 ATP5PD TNNC1 MT-ND1 COPS9 CTNNB1 RPS24 NSA2 RPS3 H2AC20 ADK SCARB2 IDH3B CMBL SNX17 CFD MACF1 HK1 RPL4 TSPAN3 SYNGR2 SUCLA2 NR4A1 ALPK3 ALKBH7 RP9 PEBP1 C1QA RCAN1 GGNBP2 CD74 SUMO2 PEX11A JTB CDCA7 S100A8 CFL2 TXLNB SLC4A1AP ACKR3 RRAD MAP7D1 MAF1 SESN1 ACADL THBD DMPK PGM2 STIP1 TNS1 CLIP4 PCBP2 TGM2 TMEM256 LCK CD274 PHYH PYGM SPTBN1 PPP1CA MYL9 FCER1G ATP6V0C NDUFA6 CEBPB THRSP RPL27 HRC SLC2A4 GOT2 TAGLN IGFBP5 H2AC7 C7 TGFBI UBA52 HSPB7 OXCT1 CPT2

Column: 41598_2019_42485_MOESM3_ESM.xlsx-Table_S5_xlsx-Unnamed_7
Caption: (http://www.informatics.jax.org/downloads/reports/index.html). More detailed information on these homologous genes can be found in Supplementary Dataset **3**  Dataset 2
Genes (1006): SESN1 TYROBP HSPD1 COX7A2L AEBP1 PLAT LRRN4CL COL18A1 CNPY4 EFEMP1 MRPL45 SH3BGRL3 TNNT2 HSPB6 COL14A1 NANP GYPA APOE PSME1 ABI3BP UCHL1 PHLDA3 NUPR1 RPS14 RPS29 PYGM SLC16A1 DOK4 TESC ARL4A LDHD CTNNAL1 TIMP2 PPP1R1B KCTD13 RACK1 PLA2G2A SCN5A TAC1 CDC34 ATP5F1A COX6A2 MEF2D RPL27A MFGE8 LGALS3BP CRISPLD2 CNMD PLAGL1 VEGFB HELZ TSC22D1 PMP22 SPINK8 TOM1L2 FAM124A NUCB1 NDUFV3 LAD1 IRF7 UCP1 KCNT2 ITGA8 SLC25A4 CCND3 CD24 FABP3 NREP THRSP OLFML2B COPG2 MSH6 SLC38A4 PRDX1 PTP4A1 HADHB DCTPP1 TM4SF1 FOXE3 RORC CLEC6A TUBB1 ATP5MC2 GP9 FAM117A S100A9 HSP90AB1 MAP2K2 HS3ST1 F13A1 ANXA2 SMIM3 SLCO3A1 RPL18A HSPA1A PPP1CA ESPN CSF2RB MYL2 CCL11 SLC25A24 HSPB2 RPS8 EHD4 NFIL3 HADHA RPS17 NCKAP5 AKR1B1 FOXC1 RPL36AL FMOD DUSP1 FABP4 DNAJB1 SLC4A2 TMEM45A STX11 ECHS1 SLC7A7 TAF10 CYSLTR1 ANGPT1 RPS23 NCLN UQCRC2 ITGB8 SLC36A2 CXCL14 MRC1 RPS27A LCN2 GPX4 ALDH1A1 PAH MAP1LC3A MYH6 HACD4 MYL12A S100A4 TANGO2 BDNF BHLHE40 CHKB ICAM1 MGP PLN NR1D1 CPSF4 LMO4 NGFR RPS16 SYNPO RRAD NDUFB3 PFKFB2 AHNAK PCBP4 LDHA RPL37 CILP GAPDH RPL28 C4B RPS6 COX4I1 IDH2 MT-ND6 MT-CO2 HSD17B7 PDYN AKR1A1 GP1BB BEX3 CXXC5 DCN EPYC TRIM10 HSPA1B RPL24 COL3A1 ITGAM CRP TIMP1 SLC4A1 SLC4A3 CD83 PPBP CD248 NAT2 FSTL1 ATP5PO SUPT5H LMNTD1 HSF1 P2RY14 PLA1A ECM1 RPL3L LDB3 CXCR4 PAWR PHKA1 YIF1A PRR13 UBC TMBIM6 EPHX1 FRZB SPP1 CNBP DRAM1 PRELP STBD1 TEC CTDSP1 TJP1 ARHGDIB FLOT1 FABP6 SDCBP TDRP DDIT3 KCTD15 IVNS1ABP UBE2L6 CCN2 CMTM8 SORBS2 IGFBP4 ADGRA2 RPL31 ALOX15 RBPMS NNT PRKACA SLC2A3 ADGRL1 LGALS3 CKMT2 NDUFC2 CAPG CYGB PWWP3B MT-ND4 CTSH MT-ND5 CD9 CCDC80 SPARC DCT RASSF9 UGDH RAB10 MRM1 IGF1 CIART RAB5C KCNIP2 NACA RPL5 ATP5PD CASP12 VSIG4 MKNK2 PYGB CAVIN3 CPT1B AGER TMT1B PRKAB1 ATP2A2 PEBP1 RPL27 CD48 ECI1 PRKCG F2R CRIP1 MT1A ADCY4 NDUFB4 ALB NDUFA8 CNKSR3 VCAM1 KCNE4 CYC1 PDLIM1 LCP1 RPS15A KCNN1 C3 SMAD6 DLST RPL13A OLFML1 AQP7 CCNG1 CSRP2 GDA S100A1 MDH1 HRAS ANKRD37 HAMP ATP5F1C RPL21 CD36 FDXR KCNK1 DNPEP TMEM98 FKBP1A LY6S CTSS FKBP5 ADGRD1 CALR PRNP SAMD9L NFKB1 ACTA1 TECR SULF2 SLC16A7 ASNS IFIT3 BPGM NDUFA3 ISG15 CBR3 C1QC RPL41 ELOB LUM RPL22 P2RY12 MSLN CDH22 GADD45A CBFB INHA ITGA7 RGS18 HYAL2 DDX3X NDUFB2 RBP1 ALKBH2 NDUFS5 FXYD1 ACADL GPX1 MYL4 TUBB IFITM3 TLE5 ICA1 C1S RXRG NPR3 PDLIM3 LILRB4 NDUFC1 MT-CYB LGALS1 S100A6 NHERF4 MYL1 EVI2B TMEM51 DECR1 RGCC RPL39 SLC25A33 MAN2A1 TUBA1C EIF2B2 EIF4A1 DDR1 RBCK1 NUDT4 LMOD3 EIF4G2 DGAT1 CFH CACNA1H RAB4A MYO1C NDRG2 GZMK COX7A2 PSMB2 CDH11 PABPC4 SLC6A6 RPS4X LSP1 MGST3 ZBTB16 GLUL C1R MYH7 TRIM54 ACTB DNAJB14 SUCLG1 ETFDH FAM162A UBE2C TMEM176B BSG BTG2 SLC12A7 CASP4 GSTA1 NUP107 SFRP1 YPEL2 JPH2 VIM CMBL SQSTM1 THBS4 SULF1 RARA RPL12 RECK C3AR1 SCN1B LBP ITGB1 FAM107A CLEC1B SLC25A5 TCTA NDUFB8 NKX2-5 RPL8 ENG LBH GAS7 DNAJA1 CS COPS7A DCAF4 VASN SKAP2 DBP CLEC14A SLC7A5 CANX RPS19 PFKM NFYC SLC28A2 TRAP1 CTSB BEX1 UQCR11 RAB34 CRLF2 RPS18 MCAM SMAD7 AHSA1 NDUFV2 EPS8 RPS2 VDAC1 RAF1 RPS12 ADH1A NDUFB9 SLC41A2 CD151 GPX3 RPL26 ISG20 IGFBP6 KCNJ11 CRIP2 TWF2 CCL8 ACADVL MGLL FNIP2 RPSA IRX3 BMPER TMEM47 ITGBL1 NDUFA6 TCP1 PTGIS LYVE1 ATP5MC1 PTH1R CAP2 ACTC1 MEOX1 CLU POSTN TCEA3 BCAT2 PAMR1 COPZ1 MLANA SCN4B UGT1A10 UQCRFS1 ATP6V0E2 TMEM214 IFITM1 PPIA DLG4 ACTN1 CYTL1 TMED10 SYT5 TUBA1B AMTN TSPAN4 ST8SIA6 CTBP1 GPR34 PPL PSMA6 PLEK CD74 SRSF5 ACAA2 PTOV1 DYNLRB1 NDNF HIGD2A FLOT2 FCER1G MT-ATP6 TXNIP MREG NR2F6 YWHAH TMPRSS13 RETREG1 GIT1 FIS1 CYP1B1 POMP USP18 NSFL1C ALPL FHL2 GSTM2 RPL9 ATP5PB SH3KBP1 CDPF1 VAPB EIF4A2 RPL36 COLQ TXN2 MYH7B GNG5 CD68 CP SPRR1A CD59 LPL CALU ADIPOQ CALHM5 PGAM1 RRAGA ANKRD1 FOXM1 VIT NEK7 YBX1 SLC6A8 HIBADH JUP RPN2 PRKCQ LAT ATG16L1 LTBP1 RPL3 DKK3 TBC1D10C TGFBI EEF1G GNAS KCNH3 NATD1 CCN1 SLC28A1 B3GALNT1 RALA TCAP RSPO1 CDO1 RPS25 RPS26 NDRG4 MYADM SEC31A ALDOB BUD31 ZMYM1 RNASE4 NTSR2 NDUFB6 SREBF1 ZFP36L1 RPS3 HSPE1 NEK3 RPL11 KANK2 CPT2 HSD17B12 TAGLN DES PGK1 PF4 MDH2 PSAP MT-CO3 IER3 ID2 CD52 PPP1R14C TPI1 APLNR TMSB10 GBP6 LEP BGN HOPX TMOD4 TFB1M SLC41A3 PSMD4 UBB FLNC AGPAT2 H2AC25 RPLP2 COL1A2 CFD FMO2 CCL2 OLFML3 NPPA FOS PRKAR2A HSPB1 EGLN3 MORF4L2 CCL19 MMP3 IRX5 B2M MGST1 COX6A1 ACKR5 TSPAN3 SOD1 PRKAR1A MYL6 STMN2 CKM PMEPA1 NRN1 RPS10 RPS11 PDLIM2 DLAT SDHA SLC8A1 APOD ALAS2 CLDN5 TIMM17A TMEM176A MYOT CD247 PRG4 FBXO32 ADRA1B FKBP2 ACADM KCNH2 CDK18 AKT1 WIF1 CYP2E1 SLC66A3 ATP5F1E DAP GNB3 SOD2 EVI2A MT-ND1 TPT1 IVD MFAP5 CDC42 MT-ND2 PRDX3 SLC25A34 FLNA ARRB1 COL1A1 PSMA7 TXNRD1 SMIM5 ENKUR BDH1 HK1 RSRP1 AHNAK2 PSMB5 IL33 ADAM19 CDK1 SBK1 MPST C1QA MYBPHL IDE TFRC PENK TPM2 GPM6A PTGS1 ALOX5AP DAD1 PLA2G7 PITPNA CTSE IQSEC1 CENPV PTMS HSD11B1 SLC17A7 CCL4 CRYAB RPS15 CPZ FOXE1 NMRK2 PFKFB1 NDUFA5 NME2 SELENOP TMSB4X TENT5C MFAP4 PKIA SELENOM RAB11FIP3 TGFB3 TOMM6 NDUFA9 AP1B1 MAOA MKI67 SOD3 MAPK3 F5 SOCS3 HPCA PPP2R1A ATP8B1 RPL23 PROCR RSAD2 IDH3G RIT1 FGF12 SLC25A38 SLN MYOC LDHB FXYD5 MYL9 DCAF6 PKM NINL IFT122 PDK4 GFPT2 C1QB SNRNP70 TBC1D2B PTGIR NRAS MYL7 CTSL GRK5 RPL29 AGMO LRRN4 THBS1 RPS9 PDE4D ACTR3B GNS CNN1 PGAM2 TNXB LGI1 XDH TMEM163 CXCL9 RGS14 COX8A CCDC117 BMX MT-CO1 PPARD SNCA ARL6IP5 HPSE COXFA4 RPL19 CCL5 ALDOA ATP5F1D HSPB7 MT2A GRIK5 ACTN2 FGFR1 DMBT1 MPEG1 RALGDS THRA HSPA8 NDUFS7 MAX OTUD1 DDT MYL3 TUFM SDS INMT ABCD3 PCSK6 NR4A1 UCP2 ACY1 NDUFS4 STK16 CFL1 ACADS PTMA RGS10 ASPA DDIT4 ASPH GRINA VWF ALOX12 OAZ1 INAFM2 SERPING1 RGMA HP BNIP3L FKBP4 HSPH1 CSRP3 CHD6 LRRC2 EDNRA MFN2 COMP COX7B CD63 COX5B PRDX6 PABIR2 ACSM5 AQP1 CRYAA SH3GL2 ADAMTSL3 SH2D4A NR1I4 ANO10 CUTA CAPNS1 CFB NDUFB10 ASB2 NPPB VEGFD EFHD2 ID3 GNAI2 ATP5IF1 NOX4 TMEM255B SCUBE2 SFTPC EZR ATP5F1B NDUFS8 ITGB2 INHBA FGL2 RAPH1 GLTP FCGRT HBB RPS3A STARD10 SYN1 ECH1 DSEL RPS7 ACKR3 ACTG1 ATP1B1 MAFF ENO1 CXCL13 LAMB2 MEST NUCB2 NDUFAB1 EEF2 EEF1A2 CSNK2B VWC2 TPM1 CTSZ TIMP3 BTG1 CYP26B1 HR RPL4 MRFAP1 CHAD TEF MIF TNNI3 SLIT3 SLC25A11 ARF1 EMP3 ATF3 SERPINH1 RPS5 SCARB1 CLEC10A HTRA4 COX6C HBA1 GRPEL1 RPS24 PTGFR RPL17 NDUFB5 VAT1 H3-3B LMNA UBA52 PPIF SUB1 SPR EFHD1 FXYD6 GAA EEF1A1 KLHL24 FMC1 H2BC21 SERPINE2 PDK2 ERRFI1 YPEL5 BNIP3 PDPN SLC25A3 UPK3B FYB1 PLA2G4A CD44 LOXL1 PAM S100A8 CYCS SERPINE1 PLVAP AHSP SLC2A4 GMPR CDS1 RAP1B ANXA5
